Paper: PMC8617028 (part 2 of 2)
Source: Rummagene, which extracts columns of genes from supplementary tables. Genes are given as human symbols even where the study used another organism, and not in the table's order.

Column: 41467_2021_27018_MOESM8_ESM.xlsx-AEP_DEGs-Supplementary_Data_6C_Siganture_genes_of_each_malignant_subset_in_AEP_Related_to_Fig_4
Caption: according to their signature genes (Fig. 4a, b, Supplementary Fig. 5a–c, and Supplementary Data **6**)  Supplementary Data 6
Genes (90): ACOT11, ADAMTSL1, ADCY2, ADCY8, ADGRA3, AFF3, ALDH1L1, ANKRD28, ARAP2, ASPH, ATP9A, BCL2, BCR, CA8, CCND3, CD44, CDH20, CHD9, CLU, CNTN1, CPAMD8, CTNND2, DPP10, DSCAM, EBF1, EGFR, ELL2, ELMO1, EYA2, FIGN, FOXN3, FOXO1, FOXO3, FRMD5, GALNT15, GFAP, GPC6, GPM6B, GRAMD2B, GRIK2, HIF3A, IGSF11, IQCJ-SCHIP1, ITGB4, KCNT2, LIFR, LMO3, LPP, LRMDA, LRP4, LUZP2, MAGI2, MED13L, MEIS1, MKLN1, NFASC, NLGN1, NT5DC3, OPCML, OPHN1, PCDH15, PDHX, PHYHIPL, PIK3R1, PLEKHA5, PLPP1, PPARG, PPARGC1A, PPFIA1, PRKX, QKI, RELN, REV3L, RHOBTB3, ROR1, SEMA6A, SLC14A1, SMOC1, SORBS1, STARD13, TCF4, TRPS1, TSC22D1, UNC5D, USP54, WIF1, WWOX, ZBTB16, ZBTB20, ZHX3

Column: 41467_2021_27018_MOESM8_ESM.xlsx-AEP_DEGs-Unnamed_1
Caption: according to their signature genes (Fig. 4a, b, Supplementary Fig. 5a–c, and Supplementary Data **6**)  Supplementary Data 6
Genes (94): ADGB, AGBL4, ARHGEF28, ARMC3, ASTN2, BNC2, C8orf34, CADPS2, CCDC146, CCDC30, CCDC60, CDHR3, CEP126, CFAP221, CFAP251, CFAP299, CFAP43, CFAP44, CFAP52, CFAP54, CFAP69, CFAP70, CFAP96, CLSTN2, CSPP1, CSRNP3, DCDC1, DCDC2, DMD, DNAAF1, DNAH11, DNAH12, DNAH6, DNAH7, DNAH9, DNAI1, DNAI4, DNAI7, DRC8, DTHD1, DYNLT5, EFHC2, ERBB4, EVA1C, FAM184A, FBXL7, FRMPD2, HYDIN, IGF1, KCNMB2, LMNTD1, LONRF2, LRP1B, LRRC7, LRRC9, LRRIQ1, MEIS2, MPDZ, NAV3, NEK10, NEK11, NR4A3, NRG1, NTRK2, ODAD2, PACRG, PAMR1, PRICKLE2, RFX3, SEMA3A, SERPINI2, SHANK2, SLC1A3, SLC9C2, SPAG16, SPAG17, SPAG6, SPATA17, SPATA6L, SPEF2, STK33, SYNE1, SYNPO2, TMEM108, TMEM163, TMEM232, TSGA10, TTC29, TTC6, ULK4, VWA3A, WDR49, XKR4, ZBBX

Column: 41467_2021_27018_MOESM8_ESM.xlsx-AEP_DEGs-Unnamed_2
Caption: according to their signature genes (Fig. 4a, b, Supplementary Fig. 5a–c, and Supplementary Data **6**)  Supplementary Data 6
Genes (96): ACTN1, ACTN2, ACTN4, AFAP1, AGO2, ANXA2, ARHGAP29, ARID5A, ARID5B, ATF3, BACH2, BAIAP2, CCNL1, CD99, CDC14B, CLCF1, CLIC4, CLIP1, CLIP2, CNN3, CREB5, CRIM1, CSNK1A1, CTNNA1, DGKD, DLC1, DPYSL3, DST, EGR1, ELOVL5, EMP1, ETV6, EVA1C, FAT1, FGFR1, FLNC, FOSL2, GAP43, GEM, GLIS3, IGSF9B, IL6R, ITPKC, KAZN, KDM6B, LDLR, LMNA, LMO2, LTBP1, MACF1, MAOB, MAP1B, MAP2K3, MFHAS1, MIDEAS, MIDN, MYH9, MYOF, NAMPT, NDEL1, NEDD9, NFATC2, NR4A1, NR4A3, OSMR, P3H2, PALLD, PDE4D, PDLIM3, PFKFB3, PFKP, PITPNC1, PLSCR1, RELB, RFX2, RHPN2, RTN4, RUNX1, SAMD4A, SLC2A3, SORBS1, SPSB1, STAT3, STK40, THBS1, TIPARP, TPM4, TPST1, TRIO, UBASH3B, VCL, VIM, VMP1, WWTR1, YBX3, ZFP36

Column: 41467_2021_27018_MOESM8_ESM.xlsx-AEP_DEGs-Unnamed_3
Caption: according to their signature genes (Fig. 4a, b, Supplementary Fig. 5a–c, and Supplementary Data **6**)  Supplementary Data 6
Genes (97): ADARB2, ADGRB3, ADGRL3, AGAP1, AKAP12, APBA2, ARHGEF4, ASIC2, ATRNL1, BAALC, CA10, CACNA1A, CADM2, CDC14B, CDH13, CLIP2, CRACDL, CSGALNACT1, CSMD1, CSMD2, DCC, DGKG, DIP2C, DISC1, DLG2, DNM3, DPP6, DSCAM, EPN2, FGF12, FGF14, FRMD4A, GALNT13, GAP43, GFRA1, GRIA3, GRID1, GRID2, GRIK3, GRM7, HDAC4, HIP1, IGSF9B, IL1RAPL1, ITPKC, KCND2, KCNIP1, KCNIP4, LARGE1, LHFPL3, LRP1B, LRRC4C, LRRTM4, MEGF11, MMP16, MYO9B, NALF1, NAV2, NCAM2, NLGN1, NRCAM, NRXN1, NRXN3, NTM, OPCML, PCDH15, PCDH9, PDE8B, PDZD2, PLCB1, PLPP4, PREX1, PRKCA, PTPRE, PTPRJ, RBFOX1, SEMA5A, SEZ6L, SGK1, SLC24A2, SLC24A3, SLC35F1, SNTG1, SORCS1, SORCS3, SPOCK1, SPRED1, SREBF2, TAFA5, TIAM1, TMEM132C, TNR, TRIO, UBASH3B, XYLT1, ZDHHC14, ZFPM2

Column: 41467_2021_27018_MOESM8_ESM.xlsx-AEP_DEGs-Unnamed_4
Caption: according to their signature genes (Fig. 4a, b, Supplementary Fig. 5a–c, and Supplementary Data **6**)  Supplementary Data 6
Genes (91): ABCA1, ABTB3, ADARB2, ADGRL3, ADGRV1, ATP8A1, ATRNL1, C1orf21, CACNA2D3, CADM2, CDH11, CDH13, CDH4, CEP85L, CHL1, COL18A1, COL4A2, CSMD1, CSMD2, CSMD3, CTNNA2, CTNNA3, CUX2, DCC, DCLK2, DGKH, DPF3, DPP6, EEPD1, EFNA5, FBN2, FRMD4A, GABRA4, GABRB1, GALNT10, GPC5, GPM6A, GRID1, GRID2, GRIK1, KCTD8, KIF26B, LARGE1, LRFN5, LSAMP, MAN2A1, MGAT4C, MMD2, NALF1, NFIA, NKAIN3, NLGN4Y, NPAS2, NPAS3, NTM, NTRK3, NXN, PCDH11X, PCDH11Y, PCDH7, PDE10A, PDZRN4, PID1, PPM1L, PRDM16, PREX2, PRICKLE1, PTN, PTPRN2, PTPRT, RBFOX1, RBFOX3, RBMS3, RGS6, RYR2, SAMD5, SGCD, SLC35F1, SORCS2, ST6GALNAC5, STON2, STXBP6, TMEM132B, TMEM132C, TMEM132D, TNC, TNIK, TRIM9, UTY, VWC2, ZNF536

Column: 41467_2021_27018_MOESM8_ESM.xlsx-AEP_DEGs-Unnamed_5
Caption: according to their signature genes (Fig. 4a, b, Supplementary Fig. 5a–c, and Supplementary Data **6**)  Supplementary Data 6
Genes (70): ADGB, AEBP2, ALK, ANKUB1, ARHGEF28, AVIL, C2orf15, CATSPERB, CATSPERD, CCDC30, CDKL3, CDS1, CFAP70, CLSTN2, CLVS1, CRADD, CUBN, CXCL12, DNAH10, DNAH12, DNAH9, DNAI4, DNAI7, DNAJC9, DRC8, ENG, ERI1, ESR1, EVA1C, FRMD3, GRIK4, LIPA, MANBA, MOB3B, MYO5B, NCALD, NDUFAF6, NEB, NEDD1, NME9, NR4A3, NRG1, NTN1, NTRK2, NUP210L, ODAD2, PDE1C, PDE4C, PDP1, PTPN6, RFLNA, RPL37A, RUNX1, SKAP2, SLC28A1, SLC2A9, SPAG16, SPAG6, SPATA17, SPDYA, SSPN, SYNPO2, TC2N, TMEM232, TTC6, ULK4, VWA3B, XG, XKR4, ZNF487

Column: 41467_2021_27018_MOESM11_ESM.xlsx-EMT_intersection_genes-Supplementary_Data_9_Intersection_of_EMT-related_genes_with_active_transcriptional_signals_Related_to_Fig_5
Caption: ultimately identified 42 EMT-related genes with active epigenetic signals (Fig. 5c and Supplementary Data **9**)  Supplementary Data 9
Genes (42): ACTA2, BASP1, BMP1, CAP2, CAPG, CD44, CDH6, COL1A2, ELN, ENO2, FAS, FGF2, GADD45A, GADD45B, GJA1, HTRA1, IGFBP2, ITGA2, ITGAV, LAMC1, LRP1, MATN2, MEST, MMP14, MMP2, MSX1, MYL9, NNMT, NT5E, NTM, PDLIM4, PRRX1, PTX3, QSOX1, SERPINH1, SGCD, TAGLN, THBS1, TNFRSF12A, TPM1, VEGFA, VIM

Column: 41467_2021_27018_MOESM4_ESM.xlsx-non-malignant_subsets-Unnamed_1
Caption: three subtypes (Fig. 1b). With strict quality control and filtration (“Methods”), a total of 149,**2**  Supplementary Data 2
Genes (97): AFF3, AMBRA1, ANGPTL1, APOO, ARMC9, BAIAP2L1, BANK1, BIRC3, CD37, CD44, CD48, CD52, CD79A, CD79B, CHCHD3, COX4I1, CXCR4, CYTIP, EEF1A1, EEF1B2, EEF1D, EEF2, EZR, FAU, JCHAIN, LTB, MAMDC2, MS4A1, NBEAL1, NCOA3, OOEP, PFDN5, PLCG2, PRKCB, PTMA, PTPRCAP, RAB11A, RAB30, RAC2, RALGPS2, RHOH, RIPOR2, RPL10, RPL10A, RPL11, RPL13, RPL13A, RPL14, RPL15, RPL18, RPL19, RPL21, RPL23A, RPL27A, RPL28, RPL29, RPL30, RPL32, RPL34, RPL35, RPL35A, RPL36, RPL37A, RPL4, RPL41, RPL5, RPL6, RPL7, RPL7A, RPL8, RPLP0, RPLP1, RPLP2, RPS11, RPS13, RPS14, RPS15, RPS16, RPS19, RPS2, RPS20, RPS23, RPS25, RPS27A, RPS3, RPS4X, RPS5, RPS6, RPS8, RPS9, RPSA2, SMCHD1, TENT5C, TSC22D3, TXNRD1, UBA52, VPREB3

Column: 41467_2021_27018_MOESM4_ESM.xlsx-non-malignant_subsets-Unnamed_2
Caption: three subtypes (Fig. 1b). With strict quality control and filtration (“Methods”), a total of 149,**2**  Supplementary Data 2
Genes (98): AMBRA1, APOO, ARHGAP15, ARHGDIB, ARMC9, B2M, BACH2, BAIAP2L1, BCL11B, BIRC3, BTG1, CAMK4, CD2, CD247, CD3D, CD3E, CD44, CD48, CD52, CD6, CD69, CD96, CDC42SE2, CLEC2D, CNOT6L, CXCR4, CYTIP, EML4, FNBP1, FYN, GNG2, HINT1, HLA-A, ICOS, IL2RG, IL32, IL7R, INPP4B, ITK, LCK, LDHB, LEPROTL1, LTB, MYL12A, OOEP, P2RY8, PBX4, PPP1R16B, PPP2R5C, PTPRC, PTPRCAP, RAC2, RHOH, RNF125, RPL10, RPL10A, RPL13, RPL13A, RPL14, RPL19, RPL23A, RPL27A, RPL28, RPL30, RPL32, RPL34, RPL35, RPL35A, RPL36, RPL41, RPL6, RPLP1, RPLP2, RPS14, RPS15, RPS16, RPS19, RPS2, RPS25, RPS27A, RPS3, RPS4X, RPS6, RPS8, RPSA2, S100A4, S100A6, SARAF, SKAP1, SMCHD1, SPOCK2, STAT4, STK17B, SYTL3, TC2N, TENT5C, TNFAIP3, TXNRD1

Column: 41467_2021_27018_MOESM4_ESM.xlsx-non-malignant_subsets-Unnamed_3
Caption: three subtypes (Fig. 1b). With strict quality control and filtration (“Methods”), a total of 149,**2**  Supplementary Data 2
Genes (94): ACAP1, AKNA, AOAH, ARHGAP15, BCL11B, BTG1, CAMK4, CARD11, CBLB, CCL5, CD2, CD247, CD3D, CD3E, CD3G, CD44, CD48, CD52, CD6, CD69, CD8A, CD8B, CD96, CDC42SE2, CEMIP2, CLEC2D, CNOT6L, CST7, CXCR4, CYTIP, EMB, EML4, FNBP1, FYN, GNG2, GRAP2, GZMA, GZMH, GZMK, GZMM, ICOS, IL2RG, IL32, IQGAP2, ITGA4, ITK, KLF12, LCK, LCP1, LEPROTL1, MYL12A, NKG7, OXNAD1, P2RY8, PARP8, PCED1B, PDE7A, PITPNC1, PLAAT4, PPP1R16B, PPP2R5C, PRKCB, PRKCQ, PTPN22, PTPRC, PTPRCAP, PYHIN1, RABGAP1L, RAC2, RASA2, RASGRP1, RHOH, RNF125, RNF19A, RUNX3, S100A4, S100A6, SAMD3, SKAP1, SLA2, SLC38A1, SLFN12L, SMCHD1, STAT4, STK17A, STK17B, SYNE2, SYTL3, TC2N, TENT5C, THEMIS, TNFAIP3, TTC39C, WIPF1

Column: 41467_2021_27018_MOESM4_ESM.xlsx-non-malignant_subsets-Unnamed_4
Caption: three subtypes (Fig. 1b). With strict quality control and filtration (“Methods”), a total of 149,**2**  Supplementary Data 2
Genes (99): ABCB1, ABCG2, ABLIM1, ADGRF5, ADGRL2, ADGRL4, AFDN, AKT3, ANO2, APP, ARHGAP29, ARHGEF12, ARL15, ASAP1, ATP10A, AUTS2, BBS9, BMPR2, CDC42BPA, CDH11, CEP112, CGNL1, COBLL1, CRIM1, CTNNA2, DCLK2, DOCK1, DOCK9, EBF1, EPAS1, ERG, ETS1, FLI1, FLT1, FOXO1, GABRB1, GALNT18, GLIS3, GPCPD1, GPM6A, GRB10, IGF1R, IGFBP7, INSR, ITGA6, LDB2, LDLRAD3, LEF1, LIMCH1, LMBR1, LSAMP, MACF1, MAGI1, MAST4, MRTFB, MSI2, MYO10, MYRIP, NALF1, NEBL, NFIA, NFIB, NPAS3, NRG3, NXN, PALMD, PAM, PDE10A, PDE4D, PITPNC1, PKP4, PLCB1, PLEKHG1, PLXNA2, PPP3CA, PREX2, PRICKLE2, PTPRB, PTPRG, PTPRK, PTPRM, RAPGEF2, RAPGEF4, RBMS3, RORA, SASH1, SPTBN1, ST6GALNAC3, TANC1, TCF4, TEAD1, TJP1, TRIO, TTC28, UTRN, VWF, WWTR1, ZBTB20, ZEB1

Column: 41467_2021_27018_MOESM4_ESM.xlsx-non-malignant_subsets-Unnamed_5
Caption: three subtypes (Fig. 1b). With strict quality control and filtration (“Methods”), a total of 149,**2**  Supplementary Data 2
Genes (93): ABCA10, ABCA8, ABCA9, ADAMTSL3, ADCY2, ADD3, ADGRD1, AHI1, AKAP12, ANK2, ARHGAP10, ARHGAP42, ATP1A2, AUTS2, BICC1, C8orf34, CACNB2, CDC42BPA, CDH11, CEMIP, CLDN11, CNTN1, CNTN4, COL1A2, DCN, DLG2, DPP10, DST, EGFR, EHBP1, EPHA3, FBN1, FBXL7, FHL2, FLRT2, GFAP, IMMP2L, KCNK2, KIAA1755, KLF12, LAMA2, LAMA4, LHFPL6, LIMA1, LPP, LRP1B, LSAMP, MAGI2, MAPK10, MBD5, NAALADL2, NBEA, NCOA1, NEBL, NFIA, NOVA1, NPAS3, NTRK2, NTRK3, PAM, PARD3, PARD3B, PBX1, PDZRN3, PID1, PLCB4, PLD1, PLEKHA5, PPP1R12B, PRICKLE1, PRKCA, RBMS3, RNF220, RORA, SETBP1, SH3D19, SLC6A1, SORBS1, SPTBN1, SVIL, TBX18, THSD4, TJP1, TMEM132C, TPM1, TRIO, TTC28, UACA, UPK3B, VCAN, ZBTB20, ZEB1, ZIC1

Column: 41467_2021_27018_MOESM4_ESM.xlsx-non-malignant_subsets-Unnamed_6
Caption: three subtypes (Fig. 1b). With strict quality control and filtration (“Methods”), a total of 149,**2**  Supplementary Data 2
Genes (98): ABCC1, ACSL4, ADAM12, AHNAK, AKAP13, ALOX5, ANXA1, ARHGAP18, ARHGEF6, ATP6V0A2, B4GALT5, BACE2, BHLHE40, BMP2K, BTK, CD44, CD63, CD69, CD82, CD9, CDK15, CLIC1, CLU, CPA3, DDIT4, DYNLL1, EMP3, ENPP3, FER, GALC, GATA2, GCSAML, GNPTAB, GRAP2, H3-3B, HDC, HPGD, HPGDS, IFITM2, IKZF3, IL18R1, JUND, KIT, LAPTM4A, LAT, LIF, LMNA, LMO4, MAOB, MAPK1, MCTP2, MLPH, MSRA, MT-ATP6, MT-CO1, MT-CO2, MT-CO3, MT-CYB, MT-ND1, MT-ND2, MT-ND3, MT-ND4, MT-ND5, OSBPL8, P2RX1, PEBP1, PRDX6, PRKCB, PRKX, PTGS1, RAB27B, RAC2, RGS13, RHEX, RHOBTB3, RHOH, RPL14, RPL36AL, S100A4, S100A6, SAMSN1, SERPINB1, SLC18A2, SLC24A3, SLC2A3, SLC39A11, SMYD3, STEAP1B, STK17B, STXBP5, SYTL3, TESPA1, TNIK, TPSAB1, TUBB4B, UBB, VIM, VWA5A

Column: 41467_2021_27018_MOESM4_ESM.xlsx-non-malignant_subsets-Unnamed_7
Caption: three subtypes (Fig. 1b). With strict quality control and filtration (“Methods”), a total of 149,**2**  Supplementary Data 2
Genes (100): ACTB, AIF1, ALOX5AP, APOC1, APOE, ARHGAP24, B3GNT5, BHLHE41, BTG2, C1QA, C1QB, C1QC, C3, C3AR1, CCL3, CCL4, CD14, CD53, CD68, CD74, CD83, CD86, CLEC7A, CSF1R, CSF2RA, CSF3R, CTSB, CTSH, CTSS, CX3CR1, CXCL16, CYBA, DUSP1, EEF1A1, FCER1G, FCGR1A, FCGR2A, FCGR3A, FCGRT, FOS, FPR1, FTH1, FTL, GPR34, GPX1, GRN, H3-3B, HAVCR2, HLA-DMB, HLA-DPA1, HLA-DPB1, HLA-DQA1, HLA-DQB1, HLA-DRA, HLA-DRB1, HLA-E, ID2, IER3, IL18, IPCEF1, ITGB2, ITM2B, KLF6, LAPTM5, LILRB4, LPCAT2, LST1, LY86, MARCKS, MCF2L2, MS4A6A, MSR1, NFKBID, NPC2, NR4A2, OAZ1, OLR1, PLD4, PLXDC2, PNRC1, PSAP, RAC1, RGS1, RGS10, S100A11, SAT1, SGK1, SPI1, SPP1, SRGN, STIM1, TBXAS1, TEX14, TMSB4X, TPT1, TREM2, TUBA1B, TYROBP, YWHAH, ZFP36L1

Column: 41467_2021_27018_MOESM4_ESM.xlsx-non-malignant_subsets-Unnamed_8
Caption: three subtypes (Fig. 1b). With strict quality control and filtration (“Methods”), a total of 149,**2**  Supplementary Data 2
Genes (97): APOBEC3A, AQP9, ATP2B1, BACH1, BCL2A1, BRI3, C5AR1, CD300E, CD44, CD48, CD52, CD55, CEBPB, CFD, CLEC12A, COTL1, CSGALNACT2, CSTA, CTSS, CYRIA, CYTIP, DMXL2, DPYD, EFHD2, EHD1, EMILIN2, EMP3, FCN1, FGL2, FGR, FLNA, FOSL2, FOXO3, GK, GPCPD1, HCK, IFITM3, IRAK3, ITGAX, JAML, JARID2, JUND, KYNU, LCP1, LGALS1, LRRFIP1, LST1, LYN, LYZ, MCTP1, MNDA, MPEG1, MT-ATP6, MT-CO1, MT-CO2, MT-CO3, MT-ND1, MT-ND4, MXD1, NAMPT, NCF2, NFKBIA, NFKBIZ, NLRP3, NOTCH2, NUMB, OXSR1, PLAUR, PRELID1, PRKCB, PTPRC, RIPK2, RNF149, S100A10, S100A4, S100A6, S100A8, S100A9, SAMSN1, SAT1, SERPINA1, SERPINB1, SH3BGRL3, SIPA1L1, SLC43A2, SOD2, SULF2, TET2, TIMP1, TKT, TNFRSF1B, UBE2R2, VCAN, VIM, VMP1, WARS1, ZEB2

Column: 41467_2021_27018_MOESM4_ESM.xlsx-non-malignant_subsets-Unnamed_9
Caption: three subtypes (Fig. 1b). With strict quality control and filtration (“Methods”), a total of 149,**2**  Supplementary Data 2
Genes (98): ACAP1, AKNA, AOAH, ATP8A1, CARD11, CBLB, CCL5, CD247, CD38, CD52, CD7, CD96, CDC42SE2, CEMIP2, CLNK, CNOT6L, CST7, CTSW, CYFIP2, CYTIP, EVL, FNBP1, FYN, GNLY, GNPTAB, GZMA, HOPX, IFITM2, IL2RB, IL2RG, IL32, IQGAP2, ITGAE, ITK, JAK1, KCNQ5, KLF12, KLRB1, KLRC1, KLRD1, KRT81, LCK, LCP1, MATK, MBNL1, MCTP2, MT-ATP6, MT-CO2, MT-CO3, NAP1L4, NCALD, NCAM1, NCR1, NKG7, PARP8, PDCD4, PDE7A, PIP4K2A, PITPNC1, PLCG2, PLCL2, PLEKHA2, PPP1R16B, PRF1, PRKCH, PTPN22, PTPN4, PTPRC, PTPRCAP, PYHIN1, RAB8B, RAC2, RASA2, RHOH, RNF125, RUNX3, SAMD3, SCML4, SH2D1B, SIK3, SKAP1, SLA2, SLC38A1, SLFN12L, STAT4, STK17A, STK17B, SYTL3, TMIGD2, TNFRSF18, TOX, TXK, WIPF1, XCL1, XCL2, YES1, ZBTB16, ZDHHC20

Column: 41467_2021_27018_MOESM4_ESM.xlsx-non-malignant_subsets-Unnamed_10
Caption: three subtypes (Fig. 1b). With strict quality control and filtration (“Methods”), a total of 149,**2**  Supplementary Data 2
Genes (96): ADGRB3, ADGRL3, APOD, ASCL1, BAALC, BCAN, BCAS1, BEX1, BEX2, BEX3, BRINP3, CA10, CACNA1A, CADM2, CLU, CPE, CSMD1, CSMD3, DBI, DGKG, DNER, DPP6, DSCAM, EID1, ERBB4, FABP7, FGF12, FGF14, GAPDH, GFAP, GPM6B, GRIA4, GRM7, IL1RAPL1, ITM2C, KAZN, KCND2, KCNIP4, LDHB, LHFPL3, LRP1B, LRRC4C, LRRTM4, LUZP2, MARCKSL1, MEGF11, MMP16, MT1E, MT3, NCAM2, NLGN1, NLGN4X, NOVA1, NRCAM, NRXN1, NXPH1, OLFM2, OLIG1, OLIG2, OPCML, PCDH15, PCDH9, PCSK1N, PEBP1, PGRMC1, PLEKHB1, PLLP, PMP2, PTN, PTPRZ1, RAMP1, RBFOX1, RBP1, RTN3, S100B, SCD5, SCG3, SCG5, SCRG1, SEMA3E, SEMA5A, SERPINE2, SEZ6L, SLC22A17, SNAP25, SNTG1, SNX22, SOX6, SRI, STMN1, TMEM132C, TNR, TSPAN7, TUBA1A, TUBB2B, VCAN

Column: 41467_2021_27018_MOESM4_ESM.xlsx-non-malignant_subsets-Unnamed_11
Caption: three subtypes (Fig. 1b). With strict quality control and filtration (“Methods”), a total of 149,**2**  Supplementary Data 2
Genes (98): AGAP1, AGPAT4, AKAP6, ANK2, ANK3, ANKS1B, ANLN, AOPEP, ARHGAP21, ATP8A1, BCAS1, C10orf90, CADM2, CDK18, CDK19, CLASP2, CLDN11, CNDP1, CNTNAP4, COBL, COL4A5, CTNNA3, DIP2B, DIP2C, DLG1, DLG2, DMD, DNAJC6, DNM3, DSCAML1, DST, EDIL3, ENPP2, ERBB4, FBXL7, FBXO32, FGFR2, FMNL2, FRMD5, FUT8, GALNT13, GPM6B, GRID1, HIPK2, IL1RAPL1, KCNMB4, KIRREL3, KLHL32, LIMCH1, LRP1B, MAGI2, MAN2A1, MAP4K4, MAP7, MBP, MOB3B, MOG, MVB12B, NALCN, NCAM1, NCAM2, NFASC, NKAIN2, NLGN1, NPAS3, NTM, OTUD7A, PCDH9, PDE4B, PEX5L, PHLPP1, PIP4K2A, PKP4, PLEKHH1, PLP1, POLR2F, PPP2R2B, PRUNE2, PTPRD, PTPRK, QKI, RNF220, SCD5, SHTN1, SIK3, SLAIN1, SLC24A2, SLC44A1, SPOCK3, ST18, TF, TMEM144, TMTC2, TRIM2, TTLL7, UNC5C, USP54, ZNF536

Column: 41467_2021_27018_MOESM4_ESM.xlsx-non-malignant_subsets-Unnamed_12
Caption: three subtypes (Fig. 1b). With strict quality control and filtration (“Methods”), a total of 149,**2**  Supplementary Data 2
Genes (92): ACTN1, ADGRL3, AGAP1, AKAP12, APBB2, ARHGAP10, ARHGAP29, ARHGAP42, ARHGEF12, ASAP1, CACNA1C, CACNB2, CALD1, CCDC102B, CDC42BPA, CDH6, CNN3, COBLL1, COL18A1, COL1A2, COL4A1, COL4A2, COL5A2, CPE, DENND2B, DLC1, DMD, EBF1, EDNRA, ENPEP, EPS8, FN1, FRMD3, FSTL1, GJC1, GPC5, GRM8, HIP1, IGFBP7, INPP4B, ITGA1, JAG1, KALRN, LAMA2, LAMA4, LAMC1, LHFPL6, LPP, LSAMP, MAP1B, MAP2, MAP3K20, MAP4, MAPK10, MYO1B, NFIA, NOTCH3, PARD3, PARD3B, PDE3A, PDE5A, PDE7B, PDE8B, PDGFRB, PDLIM5, PLCB4, PPP1R12A, PPP1R12B, PRKG1, PTEN, PTK2, PTPRG, PTPRK, RBMS3, RBPMS, RGS5, RNF152, RORA, SASH1, SEMA5A, SGIP1, SLC38A11, SLC6A1, SORBS2, SPARC, TJP1, TPM1, UACA, UTRN, VCL, YAP1, ZEB1

Column: 41467_2021_27018_MOESM4_ESM.xlsx-non-malignant_subsets-Unnamed_13
Caption: three subtypes (Fig. 1b). With strict quality control and filtration (“Methods”), a total of 149,**2**  Supplementary Data 2
Genes (95): ANLN, ANP32B, ANP32E, ARHGAP11B, ASPM, ATAD2, AURKB, BARD1, BIRC5, BRCA2, CARHSP1, CCNB2, CDK1, CDKN2C, CDKN3, CENPE, CENPF, CENPK, CENPM, CENPP, CEP128, CEP55, CIT, CKAP2, CKAP2L, CKS1B, CKS2, CLSPN, DEK, DIAPH3, DTYMK, EZH2, F13A1, FAM111A, FOXM1, GAS2L3, GGH, GTSE1, H2AX, H2AZ1, H2AZ2, H4C3, HMGB1, HMGB2, HMGN2, HMMR, JPT1, KIF11, KIF14, KIF18B, KIF20B, KIFC1, KNL1, KPNA2, LDHA, LMNB1, MAD2L1, MELK, MIS18BP1, MKI67, NCAPG2, NSD2, NUCKS1, NUF2, NUSAP1, PHF19, POLQ, PRC1, PTTG1, RACGAP1, RAD21, RAD51AP1, RAN, RRM2, RUNX1, SGO2, SHCBP1, SKA2, SMC2, SMC4, STIL, STMN1, TACC3, TK1, TMEM106C, TMPO, TOP2A, TPX2, TUBA1B, TUBA1C, TUBB, TYMS, UBE2C, UBE2S, ZWINT

Column: 41467_2021_27018_MOESM4_ESM.xlsx-non-malignant_subsets-Unnamed_14
Caption: three subtypes (Fig. 1b). With strict quality control and filtration (“Methods”), a total of 149,**2**  Supplementary Data 2
Genes (96): ADAM19, AMBRA1, ARL4C, ATP5F1E, BAIAP2L1, BCL2A1, BID, C1orf162, CCSER1, CD44, CD48, CD58, CLEC10A, COTL1, COXFA4L3, CSF2RA, CST3, CST7, CYRIA, CYTIP, DENND1B, DUSP2, DUSP4, EMP3, ETV3, FAU, FCER1A, FCGR2B, GPR132, GPR137B, GPR183, HLA-DPA1, HLA-DPB1, HLA-DQA1, HLA-DQB1, HLA-DRA, HLA-DRB1, JAML, JARID2, KYNU, LCP1, LITAF, LSP1, LYZ, MALT1, MAP3K8, MCOLN2, MOB3B, NFKB1, NR4A3, PCNX2, PDE4A, PKIB, PLSCR1, PPA1, PTPN1, RALA, REL, RFTN1, RGS2, RPL13, RPL28, RPL30, RPL32, RPL34, RPL35, RPL36, RPL41, RPL6, RPL7A, RPL8, RPLP1, RPS11, RPS14, RPS16, RPS2, RPS23, RPS24, RPS8, RPS9, RUNX3, S100A10, S100A4, S100A6, SEL1L3, SERPINB9, SIPA1L1, STK17B, TET2, TIMP1, TMSB10, TNFAIP8, TRAF1, TXNRD1, UBA52, VIM

Column: 41467_2021_27018_MOESM4_ESM.xlsx-non-malignant_subsets-Unnamed_15
Caption: three subtypes (Fig. 1b). With strict quality control and filtration (“Methods”), a total of 149,**2**  Supplementary Data 2
Genes (95): AFF3, ANKRD11, APP, ARL4C, BCL11A, C12orf75, CARD11, CCDC50, CCDC69, CD2AP, CHAF1A, CLEC4C, CLIC3, CUX2, CYB561A3, DERL3, DUSP5, EPHB1, ERN1, EZR, FCHSD2, FHIP1A, GLT1D1, GPR183, GZMB, HERPUD1, HINT1, HIVEP1, HSP90B1, IGF2R, IL3RA, INPP4A, IRF4, IRF7, IRF8, ITM2C, JAML, JCHAIN, LILRA4, LRRC26, LTB, MALT1, MAP1A, MOB1B, MPEG1, MYL12A, MZB1, N4BP2L1, NIBAN3, NR3C1, P2RX1, P2RY6, PARK7, PDE4B, PHEX, PLAC8, PLP2, PLXNA4, POLB, PPP1R14B, PPP1R16B, PRKCB, PRMT9, PTCRA, PTPRCAP, PTPRS, RAB11FIP1, RABGAP1L, RALA, RFTN1, RGS7, RHEX, RNF149, RUBCN, SCAMP5, SEC61B, SEL1L3, SELL, SERPINF1, SLAMF7, SLC15A4, SLC20A1, SLC7A5, SMPD3, SPCS1, SPIB, SULF2, TAGLN2, TCF4, TRAF4, TSPAN13, UCP2, WDFY4, ZC3HAV1, ZFAT
